Paper: PMC8292313
Gene lists read by software from the paper's tables and supplementary files (Rummagene). Names were converted to human gene symbols, whatever the organism studied; row order is not kept.

Column: 41416_2021_1377_MOESM1_ESM.docx-0-AGER
Caption: targeted within an intensified multimodal therapy course, we measured 84 serum proteins (Supplementary Table **S1**)  Supplementary Materials
Genes (13): ANG, ANGPT1, ANGPT2, CCL13, CCL17, CCL18, CCL2, CCL3, CCL4, CCL5, CD27, CD40, CD40LG

Column: 41416_2021_1377_MOESM1_ESM.docx-0-CSF1
Caption: targeted within an intensified multimodal therapy course, we measured 84 serum proteins (Supplementary Table **S1**)  Supplementary Materials
Genes (13): CSF2, CSF3, CX3CL1, CXCL1, CXCL10, CXCL11, CXCL12, CXCL13, CXCL2, CXCL5, CXCL6, CXCL8, CXCL9

Column: 41416_2021_1377_MOESM1_ESM.docx-0-CXCL14
Caption: targeted within an intensified multimodal therapy course, we measured 84 serum proteins (Supplementary Table **S1**)  Supplementary Materials
Genes (13): CXCL16, EGF, ERBB2, FAS, FASLG, FGF2, FLT3LG, FLT4, HGF, ICAM1, IFNG, IL1A, IL1B

Column: 41416_2021_1377_MOESM1_ESM.docx-0-IL1R1
Caption: targeted within an intensified multimodal therapy course, we measured 84 serum proteins (Supplementary Table **S1**)  Supplementary Materials
Genes (12): IL10, IL12A, IL17A, IL2, IL4, IL5, IL6, IL6ST, LCN2, MMP9, NCAM1, PDGFA

Column: 41416_2021_1377_MOESM1_ESM.docx-0-PDGFB
Caption: targeted within an intensified multimodal therapy course, we measured 84 serum proteins (Supplementary Table **S1**)  Supplementary Materials
Genes (13): PDGFC, PDGFD, PECAM1, PF4, PLAUR, PPBP, S100A8, SELE, SELL, SELP, SENP6, SPARC, TEK

Column: 41416_2021_1377_MOESM1_ESM.docx-0-TGFA
Caption: targeted within an intensified multimodal therapy course, we measured 84 serum proteins (Supplementary Table **S1**)  Supplementary Materials
Genes (13): THBS2, TIE1, TIMP1, TNF, TNFRSF10B, TNFRSF10C, TNFRSF1A, TNFRSF1B, TNFSF10, TNFSF11, TPO, VCAM1, VEGFA
